Source: Rummagene, which extracts columns of genes from supplementary tables. Genes are given as human symbols even where the study used another organism, and not in the table's order.

Genes (9): BMP8B, ERF, ETV3, FRZB, IKBKG, RP1, RP2, SLC38A3, SLC38A5
Column: ijerph-16-04139.nxml--Variables
Caption: the random error. 17 measurement variables (See Table 1) were selected for explanatory variables. **Table 2**  Item average scores and standard error valuesCONFREPROATT1ATT2SN1SN2SN3IP1IP2IP3RP1RP2OP1OP2PE1PE2PI

Paper: PMC6862125
